Paper: PMC11342257
Gene lists read by software from the paper's tables and supplementary files (Rummagene). Names were converted to human gene symbols, whatever the organism studied; row order is not kept.

Column: mmc2.xlsx-all-Unnamed_2
Genes (1401): NIPSNAP1, TLL2, PAG1, CHGB, METTL6, CD109, RPL22L1, ALK, MAPK8IP3, SENP8, ITGB3, EFNB1, EHD4, LY6E, ARHGAP18, ERCC5, ZFP36L2, RNF217, PPM1J, RNH1, RXRA, DHRS3, GALNT12, KIZ, KLHL3, UCK1, ARHGAP8, H1-0, MGP, ARPC1A, HPSE2, CREB3L1, CANX, TMLHE, ASB7, PRPF40A, DNASE1L3, NPR2, ANXA2, ALKAL2, DENND5A, SLC35A3, MAFB, ICOSLG, CCR5, CEP290, PTX3, ITGA8, SNX2, CCDC91, SLC5A3, AHNAK2, SCRN2, HEXIM1, GRTP1, RASSF8, UPP2, GLTP, TPM2, MACROH2A2, F3, MST1, EIF2B1, MTUS1, APOD, ADGRL3, FGG, ARHGAP25, DZIP1, VAPB, KCNK2, RHOBTB3, APOA1, COL8A1, DBR1, FHL5, RGS9, OTULINL, ASNSD1, MEIS2, PSMD1, SF3B1, PRPSAP2, TSEN54, TTLL9, ARIH2, MEA1, NEURL2, ATP1B1, HNRNPDL, FNDC3A, SMC5, IFT54, NEK3, PALMD, EYA1, ENAH, BEND7, TOGARAM2, CSTA, ACTN1, TMEM45A, HMBOX1, FLNB, OSBP2, ATRX, CCNY, SIMC1, CKMT1A, HELB, CYP7B1, SH3KBP1, CCNJL, TUBB4B, ZYX, CFAP210, DHRSX, SMTNL1, DNAJC2, NDE1, TTC39A, CYSRT1, RCAN1, LGALS3, SLC38A1, FNBP4, NRGN, VASH1, CLK3, COQ10A, PRR5L, WRAP73, CRTAP, CLSTN2, KIF21A, PKIG, MICALL1, LACTB, ADAMTSL2, PPP3CC, PPP1R16B, RNF208, PRELP, GPX8, COL6A3, AEBP1, OGFRL1, KLHDC4, LHFPL4, TMEM233, CHRNG, MMP9, SLIT2, CRY2, ADAMTS13, TAX1BP3, TMEM38B, ADD2, SHE, MED12, VAMP2, CDK5, EMILIN2, STK17B, UGDH, ZNF503, SRXN1, ABCC5, HMGXB4, VASH2, STK39, EIF2S2, TRPM1, SMARCA2, TMTC3, SEC61A1, CLDN3, ACTG2, REXO4, CDKN1C, NCS1, BECN1, CACFD1, MRAS, CCDC120, RAD17, C12orf75, CDH11, CIRBP, SPC25, MAB21L2, KIAA1210, CEMIP, CNN1, TNFRSF9, ITFG2, MYL12A, ACY1, CP, NUP42, GLRX, OST4, NUCKS1, CTSV, TENT4B, LRRC66, POC1B, DIO3, ONECUT1, DIP2A, ENDOD1, CSNK1E, BCL6, CRYL1, ASCL1, H4C2, ATIC, TMEM9, MAP7, SLC12A9, NKD1, BMP7, KHDRBS3, WDR3, IGF2, FRMPD3, TIAL1, TCIRG1, PDE4DIP, MAP7D2, TSLIG3A, KNOP1, PLXNB1, TRIM35, GRAMD1C, SLC43A2, CYRIA, ARHGEF7, COL19A1, NPTX2, TMEM186, TMSB15B, ANKRD33B, VDR, VPS53, AKAP13, PCSK1, HRAS, VPS37C, TOM1, AARS2, ANGPT2, ME3, ZNF410, DOCK9, UQCR11, RERG, ITSN2, SMAGP, PIGV, FAR1, CPEB3, PKNOX2, UPRT, TRARG1, IPPK, GAS6, LRCH3, ASB12, RRBP1, FOXG1, IGF1R, SLC4A1, WFDC1, CLK1, SEMA3G, CRH, AP5M1, LUZP2, PNPLA6, RUNX1, TAB3, PEBP4, DBN1, EIF5B, PRR7, HSBP1L1, BIRC2, STING1, UBXN4, PENK, FGA, ODC1, EMILIN1, SERPINF2, SLC35D1, THY1, ASB14, CD24, RNF139, TOB1, HECW2, CTTNBP2, MYBPC3, RORC, TRIL, SPNS3, CCNF, TMEM229B, MTHFD2, PFKFB4, KHDC4, STMP1, BTG1, FAT1, CISH, WDR7, TAL1, ACKR3, NUDT1, MCL1, MSH6, THEM4, AVPI1, ST6GAL2, CD99, PTPN1, TSHZ2, F2R, SYNPO2L, CREM, KIAA1958, TCTA, KRT7, H4C4, EPB41L1, CDV3, SLC12A2, SLC6A14, PGF, GLB1L, NUDT8, SNAI1, ENPEP, SREK1IP1, APP, DLEC1, C1R, UQCRFS1, KDM8, TRIP11, TASOR, BCHE, LCAT, BNC2, ARPC5, CCN4, MYH15, DUSP5, DCLK1, ARHGAP40, CCDC88C, CCNK, HEPH, DUSP8, HERC4, ZNF365, ANGPT4, DENND4A, ISM2, NCOR1, HHLA2, FGF14, TPP2, GGA3, LRP4, ARL6IP5, SPATS2L, COQ9, ADAMTS8, MICAL1, VIPR2, ENHO, SHLD2, SUSD1, TMEM192, PRRX1, PRKCH, FRRS1L, ANXA13, TAGLN, GUCA2A, SNX7, LMCD1, ADAMTS19, RDX, CDH4, IL17RD, PTGES2, FREM3, NFKB1, APC, RPP40, DHFR, SLC25A12, REXO5, PHKA1, IGFBP2, KCTD10, C1S, ANK1, SOD3, FGF10, IDH3A, GPR157, KCTD5, VDAC1, BBOX1, GOLGA4, TP53BP1, TMEM41A, ME1, ELF2, CPE, CKMT2, PDGFD, GLE1, HID1, FSTL3, NEMF, LSAMP, RBM48, TNFRSF25, IL18BP, DPP7, MYOM3, ANO8, GAS2L1, CEBPD, VAT1L, ERCC6, OLFM1, ZNF423, DDO, BASP1, THAP9, SGSM3, HSD17B12, RIOK3, CCN2, AMY1A, CGAS, NUDT4, PRKCQ, PID1, SLC1A2, TRIM45, PIGH, NAP1L1, RABEP1, LUC7L, ADA, YDJC, IPO7, DNAJB12, RGCC, EEIG2, M1AP, SMAD9, PIK3R1, BBS2, ACD, VPS54, DENND11, RGS2, ROCK1, GPR162, SLC47A2, PLCL1, ZNF644, PDE5A, GLMN, TMEM74, CD81, RGS5, SIK1, PIMREG, RAB11FIP3, SLC7A5, DNAJC21, FAAP100, RALGDS, PRUNE2, SDHA, KCNJ5, PYCR3, RDH12, CRYAB, PACSIN3, P2RX1, NME7, ADGRD2, MYMK, TMOD4, SRPK2, NACAD, KLHL5, COL20A1, GPR27, ARID5A, SGSM1, PLA2G2E, RDM1, HSF2, AHR, SLC25A30, CREB5, ELP5, GJC1, BACE2, GOLT1B, MYF5, TRNAU1AP, CDAN1, VRK3, ACTA1, ANKRD40, SMIM3, KIAA1671, USP54, PGAP6, GPX7, LUM, TRPV2, CIC, KCNH2, CCNL2, IL11, HSPA2, KLHDC8A, C10orf67, PPTC7, DKK3, CLDN5, CYCS, RAB40B, SLC25A24, BAK1, SENP5, NFX1, CD164L2, EDN1, PUS10, DTX4, ETS2, APBB1, IRF9, HPD, CENPH, FNDC1, KLHL18, CCN1, NCMAP, ADGRD1, AP1G1, SULT1E1, EPB41L4B, MYL9, INTS4, SPINT1, KLHDC8B, UBE2E2, VRK2, CARD8, PLIN2, TIMP3, GLS, MYL6, COL1A1, RETREG3, SMPX, RASL10B, LAMA5, ABCB11, ITPR3, RMDN2, CENPF, GRAMD1B, CMKLR1, SAT1, WBP1L, LBH, PTPRS, NPC2, PABPC1, HOMER1, CTSG, JPT1, CACHD1, SMG6, REEP6, KCNT2, PLSCR1, TPM1, SLIT3, IRF8, PM20D2, S100A6, SLC38A2, ZNF516, CDH15, ATP8A1, INTS6, RHOU, BCS1L, ANKMY2, DBX1, TUBB6, PROSER2, TMEM170B, SERPING1, MCAM, TUBAL3, ABLIM2, FRMD5, SERPINH1, BCAN, GNB5, KCNJ12, HSPB1, TMEM174, TES, PCGF5, ACER3, PMS1, TTC8, GPSM2, ABAT, EVL, P2RY2, NEU2, ARHGEF9, EDEM2, ZBTB14, UBXN6, LRRC8D, TGFB3, WDR70, STRBP, ALDOC, ZBTB37, TP63, PAK1, CMTM7, NT5E, ARL11, CUEDC2, ABCG5, CCNL1, CD276, OCM2, POLA2, PPL, MPC1, DHRS7, P4HA3, HHIPL1, EPHA1, USP36, CLEC17A, TPH1, RAB41, NOXO1, SZT2, ELF1, RAB3A, NMI, CNTFR, PRPF39, ANXA6, PTPN3, CTHRC1, SLC22A23, PPP1R36, THBS1, DYNC2I1, ATP1A1, TNFAIP8, ADGRA2, AFF1, SRP68, SLC25A39, MTSS2, OLFML3, GPD2, CHST15, COLEC12, HNMT, VPS37A, INHBA, ITGA6, TOM1L1, VWA1, RBX1, ARB2A, TRAF1, FNDC5, FAM13A, TGFB2, NUFIP1, KIF24, RNF130, PAX7, LDHB, YPEL1, FANCL, ANKRD1, IFT57, PRRT1B, ASXL1, TMEM131L, FEZ1, SLC60A2, EEF1A1, MSI1, ABCC6, DHRS12, FAM117A, UTP20, ARHGEF26, TPTE2, MGST1, WDR72, ANKS1A, KRTCAP3, SYDE1, DNAJA4, SLC39A6, ATF3, ERMARD, SLTM, STXBP6, SPON2, CA13, SEMA3F, TAF6, NUAK1, MCF2, UBE2D1, CLOCK, WDR86, ABCD4, TMEM26, NOS2, CCDC88A, PFKP, SLC9A7, SPSB1, KIAA2013, LTBP2, PTGER4, TSPAN2, IL1R1, MPV17L2, SEBOX, ANKRD9, PLOD2, DHX29, NFIL3, MAP3K14, GP5, CHRNB1, GPR68, TFRC, VEPH1, GDF6, RTN4RL2, TAP2, TSPOAP1, ADAM8, TGFBR2, DSG2, LRRC2, SLC4A1AP, HBM, ENG, KRT19, SERPINF1, DMTF1, PKM, TNS1, MCM10, KCNC2, MXRA7, ADRB2, RIPOR1, SDK1, UPF3B, KIF9, SLC52A3, PTHLH, TTC38, MAK, MEIS1, TMEFF2, GADD45B, ROCK2, IGSF3, KATNAL1, TNNT1, CDC73, CHAC2, AIG1, BGLAP, DLD, PIM1, ANKRD39, MBP, MAP1B, NCOA6, NEDD9, NELL2, B3GNT9, ECM1, SAYSD1, FXYD6, NR5A2, FTH1, TUFT1, SHISA2, FKBP14, COL21A1, RHBDF1, GNG5, HEXA, EXOC1, GLB1L2, CCDC141, PHLDA2, NEIL1, STEAP2, MCRIP2, TNS2, POSTN, FSD2, ARNT2, MYOZ2, MAPK13, NDRG1, ODF2, LGALS1, NFATC1, FHL2, PRKCE, SLC26A11, VCF1, SLC43A3, MED13L, SLC25A42, BTAF1, FNDC10, ELMOD3, BRD7, NCAM1, HIBADH, ALKBH5, FLVCR1, SLC17A5, STIM2, TOR4A, PI16, D2HGDH, ATP7B, CNR1, CRLF1, PDGFA, AS3MT, RPS6KA6, GDPD5, MAP4K4, HLF, NDUFAF8, COL1A2, TGIF1, RAPH1, TMEM169, AKAP9, SPHK1, CGNL1, CASTOR2, P2RY14, ESYT1, HPCAL1, TUBB2A, DDR2, NANOS1, PTGDR, TUBA1A, TNNI1, CACNA1D, DES, WDR26, GK, FRAS1, ERN2, MGST3, MAFF, ATP6V1G3, RAB39B, TRIM10, HSPH1, EDRF1, RAB26, LHFPL3, CSRP1, GALE, C14orf132, TMEM255A, NICN1, UBE2L6, FSCN2, MSI2, ZFC3H1, CD44, PPP1R3E, TNFAIP6, TPD52, SEMA7A, SYNDIG1L, KCNB2, MEF2C, PCGF1, LGALSL, TNFRSF14, CTSK, ITGA9, AXIN2, GSTZ1, GBE1, PLEK, ANXA5, KLF6, PMEPA1, TNFRSF19, MUSK, FHL1, ZNF821, COP1, LCA5, TLL1, FAM78A, BMPER, DHRS7B, EIF2B3, ETV4, CKAP4, CA9, ASPNAT, GIPC2, PRPS2, GLIPR2, CHRM4, NXPH2, LTBP1, MICAL2, COMP, KRT20, BBS5, NAALADL2, HACL2, FBXL8, CLIP4, MLLT11, DCDC2, TTC39B, FOSL2, WLS, LZTFL1, MCF2L, JUN, P4HA2, FKBP5, HBA1, PRKAG2, CADM3, TRIM3, ID4, DUSP28, IFIT5, LYN, GNAI1, LVRN, PGAM1, GTF3C5, KIAA0513, TRAF4, TCF3, TTC24, CPQ, TMEM201, VIM, FAM193B, WASHC1, FGD5, CUTA, ZNF518B, TNFRSF1A, MOCS1, KBTBD11, CPT1A, ITGA3, LRP11, SLC16A5, PRDM4, ZCCHC8, TMEM43, RIPK3, CHRNA1, PARP16, PPP1R1A, CREBZF, SOX5, VEZF1, SIRT4, ST8SIA6, VILL, KAZALD1, RAF1, ZBTB34, SUCNR1, GUCY1B1, ZNF385B, ZBTB21, SPTB, HSPB9, FKBP9, OSMR, FABP4, LIPG, OPN1LW, SYNJ2, EME2, MUSTN1, DNAJC8, LMOD2, HEXD, TAAR1, HDHD3, BCAR3, FASTKD1, MARVELD1, TRIM2, TMEM117, PHLDA1, GFPT1, ONECUT2, CNGB1, FAM161B, CHST6, COL12A1, KCNK15, THBS2, BBS1, RASL12, RTF1, MRPL38, DISP1, APOLD1, STMN1, QPCTL, HDGFL3, CACTIN, ATP13A2, ORAI2, CYGB, ELFN1, PTK2, CHODL, PANX1, SMOX, RSPO3, CCDC3, UCHL1, POGLUT3, GPX1, RASL11A, PCBP2, WDR54, ARHGAP17, PTCHD3, HAND2, RPP30, IGSF21, STK16, ASB4, PAPLN, FBXO28, TSPAN1, CD34, WDPCP, PNPLA3, TPM3, NGEF, RAB31, TMEM108, PRODH, ATP2A2, TMEFF1, GID4, AMPD3, SLC6A6, NUP133, SLC8A1, HS3ST2, KCNE4, HOMER2, NR0B2, S100A11, IL1R2, CCNT1, RITA1, ZDHHC13, ZBTB42, FOXN3, APOF, GOLM1, MXRA8, PBXIP1, WWTR1, DKC1, RNF122, DDAH1, ADSS1, TMEM52, NHLRC2, CLMN, METRN, CDCA7L, PGM5, DCN, EPHA3, CERS6, SOCS3, RWDD1, NMT2, SFTPA1, SERPINE2, FKBP11, IPO5, RAD51D, PLXDC2, HSPB7, CBFB, NFKBIE, BPHL, ACP5, CAD, ST3GAL6, TBX3, SRSF2, ATXN1, ANKRD10, RRAD, CDC42EP4, CAB39L, ATF2, MORN4, PHF20L1, TSPAN5, CCDC142, PFN2, MEOX1, TNC, TGM4, B4GALT5, JPT2, TGFB1, ZC3H15, NSMF, TXN2, PARP6, RGS14, CCSER2, ADCY5, ZBTB20, MAP1A, CLK4, DNAJA1, TTC9, PCBP4, RNF19B, ACKR4, CFP, TRAPPC13, GPR137B, RASGEF1B, ACTC1, RABL3, PDK4, PHYKPL, TSC22D1, HOPX, CLVS1, ZNF277, ARL4C, LPAR6, PLK3, HSPG2, LTO1, S100A1, KIFC3, S100A10, NPR3, FHOD3, ISLR, ACTR5, FBLN1, CAMK1D, NT5C3B, GAK, DMD, PTPRB, FYB1, NHLRC1, SLC45A1, U2SURP, COL8A2, KPNA7, SCUBE2, MTRF1L, TLR4, MYOG, PROCA1, RNFT2, MYH9, ARSJ, MDK, PAFAH2, ARHGAP10, TMOD1, RPL3, SLC1A7, NES, CAT, ADPRHL1, TMED3, VNN1, CAST, TUBA3E, ASB15, UBTD1, FN1, RXYLT1, MMP17, WTIP, MAMDC2, CNPY3, INPP5F, EXOC7, PPP1R17, ARHGAP28, HMOX1, DUSP7, MB21D2, CPEB4, SCARA3, F2RL2, EMP1, CHKA, DENND6B, MAP3K5, CRIM1, LGMN, BAALC, LRRC32, ZDHHC20, ARPC1B, FHDC1, FAM78B, SUCLA2, MRC2, STEAP3, GAS2, PUM1, F10, ZC3H13, PIEZO1, TSPO, MYL10, RHOC, CHD9, CABLES1, INTS6L, PLEKHG4, AKR1D1, MT3, EXOSC1, TNNT2, CYTH3, ZDHHC2, ASB5, OGT, NIBAN1, MYCBP2, ADRA2C, DENND5B, PFKM, IL33R, MYD88, MRPS34, RPS6KB2, GMDS, POLR2B, MTPN, MTMR7, FZD1, VASP, XRCC5, RNASEK, ACTA2, NUDT3, PFKFB3, PAPSS1, FOXP1, MAPKAPK5, GCG, JPH2, C14orf180, PHKG1, DEPP1, ZHX3, EIF2B5, NFYB, ARL2, FNIP2, PI3, TAPBP, MLLT6, DNAAF5, CDKN1A, SCN5A, RAB10, ANXA4, FOXM1, OSBPL5, PML, ANXA7, TBXA2R, TSPO2, SATB1, NCALD, TUBB2B, SMC3, MYH7B, DOCK8, VSNL1, FAM91A1, P3H3, PTGS2, FBXO30, ALKBH1, MAP3K7CL, SPP1, HEATR5B, TXNRD1, CHRND, EPHA2, CARNS1, SSNA1, RHPN1, VCAN, LZTR1, CETP, NAA38, PRMT7, XIRP1, ZDHHC15, SMARCC2, OFD1, TFIP11, CSRP2, HHEX, ACSBG2, ITGAD, TINAG, GPRC5A, SNX19, E2F1, SOX4, EDIL3, PTPRN, TPI1, CA6, RGS7BP, RAPGEF5, ANXA1, TNFRSF6B, EEA1, LBR, KLHL22, SPRY3

Column: mmc3.xlsx-Sheet1-Unnamed_2
Genes (258): BBS5, RCAN1, MYL12A, RIDA, RBX1, GCH1, ACTC1, KRTCAP3, TGFB1, PANK3, SLC7A5, RBM42, LDB3, CAND2, UCHL1, BPGM, TPI1, FXYD6, GPD2, SIX2, MYOG, TMOD1, DDX1, USP16, STAU1, MICU1, UBXN2A, USP2, ARPC1A, FASTK, CKMT2, PPP1R1A, SMIM20, LRRC2, TMEM38B, SPATS2L, DCAF8, MSTN, CARNS1, TMPO, TPM2, ACTA2, MAT2B, VASH2, PACSIN3, GNPAT, KLHL31, PRPS1, CHRNG, NEK9, SAMD4A, OCM2, FSD2, RAB10, MYOZ3, RAF1, HIF1AN, FBP2, CS, MAPKAPK2, RCSD1, TNPO3, ACTR1A, FEM1A, ABCF2, ANKRD2, CFL2, MB, OGDH, FNDC5, NAP1L4, MXRA7, VAMP4, COPS3, NR5A2, ARHGAP35, IDH3A, LGALSL, CNN1, SYNPO2L, PRKAB2, HOPX, LMOD3, PKM, HSPB9, PDLIM3, MYLK2, CSRP3, SMTNL2, ADIPOQ, CRH, GPAM, RETREG1, KLHL41, MAPK14, PARK7, PKIA, CTNNBIP1, ANKRD1, METRNL, TNNT2, ARIH2, GLS, SELENOW, COMP, PKNOX2, ECM1, RTN4RL2, BCL2L10, PRKAG3, CASQ2, CAT, LMO4, UBE2S, HSPB2, PGK1, PHKB, NR4A1, PPP3CC, KY, S100A10, TBX15, MCU, SUCLA2, MYOZ2, CHRND, PCMTD2, CAVIN4, CUL3, TOM1, CDH13, HBS1L, TWSG1, ANO8, HSPG2, JPH1, MLLT11, TUBAL3, TGFB3, YWHAH, IPO7, SCYL3, SMPX, CDIP1, DNAJB5, CLIP4, ASB4, TMOD4, FRMD3, TMEM233, MGP, HSPB7, NPEPPS, UBE3A, TUBA4B, TMEM135, ACTA1, NCAM1, PLN, CAPN11, VIM, DNAJA4, SHISA4, ITGB1BP2, NRGN, PGM1, LNPK, MUSTN1, ALDOC, S100A6, DAG1, ANXA2, RGCC, CAPZB, PGM2L1, XIRP1, MTHFD2, AMPD1, PFKM, FAR1, TTL, CYB5R3, GADL1, FHL1, MRAS, IPO5, SCRIB, GPI, USP15, HNF4A, TSLIG3A, ENAH, VPS37C, OXCT1, PHKA1, SYNGR1, BRD2, HHATL, ZNF628, WHAMM, TUBB2A, LMOD2, PALD1, FAAP100, CUL5, FABP4, NES, GPC1, COPS4, BICD2, BAG2, CRYAB, TGFB2, TUBA4A, NT5C1A, POPDC1, CAMK2A, S100A1, PRR33, CPM, COL1A2, COX8A, AMPD3, CDKN1A, SESTD1, EHD2, PRKCQ, TSPAN7, MAN2A2, TNNT1, CCL19, MAFF, ADCY9, VLDLR, CDH15, KLHL40, SLC25A12, LGALS1, PGF, DES, MYBPC1, PLEKHM2, NT5DC2, TESK1, TNNI1, PARVB, FABP5, PDCD6IP, TMEM106B, SH3BP5, CD99, COL1A1, COLEC12, CD164L2, BTBD10, GPS1, PGAM1, NPM3
